Paper: PMC3166715
Gene lists read by software from the paper's tables and supplementary files (Rummagene). Names were converted to human gene symbols, whatever the organism studied; row order is not kept.

Column: EDR2012-743780.nxml--Symbol
Caption: the levels of expression of 12 genes were changed significantly in these diabetic rats (**Table 2**)  Q-PCR arrays showed that the expression of the ER stress factor had significant differences in the first and the third month in diabetic rat retina: The ER stress factor of differential gene expression in the third monthDRATF4DNAJB9ERO1LTRB3HERPUD1HTRA2PPIASREBF1SYVN1/Hrd1UFD1LUGCGL1USP14
Genes (10): ATF4 DNAJB9 ERO1A HERPUD1 HTRA2 PPIA SREBF1 UFD1 UGGT1 USP14
